Gene lists read by software from the paper's tables and supplementary files (Rummagene). Names were converted to human gene symbols, whatever the organism studied; row order is not kept.

Genes (2371): EPHA1, NTAN1, IFITM2, ABCG1, VWA1, ZNF747, TM4SF1, PIGA, EEIG1, VSNL1, PCDHGB6, GOPC, WNT7A, ENAH, CHCHD6, RAB42, SPTBN4, COPS6, GNA15, NUP160, CYP27C1, PPCDC, BICC1, FAM161A, PSG1, TSPAN5, GNAZ, RAVER2, NRP2, CXCL10, TCEAL8, TBC1D23, RADX, SH3TC1, CASP9, SAMD12, NTNG1, GPAA1, TMC4, PEAR1, MEF2A, POLR3E, KIF13A, ITPR2, PTPRJ, HMGXB3, CTNNAL1, TRPV3, GPR87, KIAA1755, UBALD1, MAGT1, DDI2, LPP, RAB3IL1, KRT15, CCNJ, MAST2, EFCAB12, MAML3, ABHD17B, ENGASE, ZNF701, PTPN1, FOCAD, SLC8B1, CYP24A1, RPL22, ZNF585A, ARHGAP21, EIF4G2, PRKD1, NME4, RNF215, PLEKHG4, DHX58, PRDM8, CDH13, HMCN1, VMA12, EGFL7, BID, PRKAA2, NXT2, WDR1, IER5, SERPINB3, LGR4, HNRNPA3, CTNNB1, PPA1, PRADC1, MACROD2, PLPPR3, ISOC1, ATP2B1, STX7, ESCO2, PI15, SAMD5, TSC22D2, IL17RE, HHIPL1, SVBP, RAB3D, NDUFS6, STK17A, WNT1, ZNF14, AK5, DCBLD1, RNF112, CRYL1, CILP2, IGFBP4, S100A6, CDT1, MTARC1, ZNF546, NALF2, TBC1D22B, CREB5, CNN1, SH2B3, LCA5, CD151, PI4KA, HADH, NEK3, PTPRN, RRAD, FRZB, NFKBID, FAM131C, AP2B1, RBAK, LYN, RASSF2, RBM19, TMC6, ZSWIM5, TXNRD3, S100A10, AGTR1, TMEM205, CUEDC1, CDH24, ZC3H11D, MYOZ2, DCAKD, KIAA0513, ARHGAP20, NAMPT, DTYMK, ADAMTS12, GRAMD2A, POU2AF3, ZNF195, KLHL11, NNMT, ZNF92, KSR1, TMPRSS11E, EVPL, ATP13A2, GIT2, DSE, FBXO27, TSGA10, RAI2, DPF3, PKIA, MLLT11, MIEF2, SCO2, DNAL1, TIRAP, CCM2, CDYL2, ADAM9, IRF2BP2, RNPEPL1, NSUN3, ABCA13, PSD, JMJD6, RAD23B, SERINC2, DDX3Y, AP1S3, OAS2, CHI3L2, SLCO2A1, CPA4, RSBN1, CFL1, TYRP1, DNAH17, SH3BGRL3, TMEM14B, NCAPH, HLCS, HELQ, SMURF1, TMEM92, OST4, PHF19, SLC8A1, ZC3H12A, POPDC3, ZNF490, DENND2D, EPS8L2, AFAP1L2, BLVRB, APCDD1L, TOPORS, KMT2A, SEPTIN11, PKP2, POGLUT1, ADGRE2, PEA15, EVA1A, DMTN, SUV39H1, ZBTB1, DUT, ERI1, CDH26, DMBT1, RORB, EEF2, MEIS1, MT1F, B3GAT1, SH3RF2, NUBPL, OSBPL9, TIGAR, ACAP1, NRCAM, CIP2A, SDCCAG8, MGAT2, CREG1, LHX5, CREM, FOXC1, BMP8B, SERPINA1, CDC37L1, NOS1, CYP27B1, PLEKHA7, SMAD7, CCDC59, ZNF814, SYDE2, HELB, LAMB3, CBR4, CCL4, SLC30A4, ZNF234, CEP128, HS1BP3, NRSN2, LRMDA, HOXA2, RAC3, ARVCF, AJUBA, LYRM9, BNC1, EEF1AKMT4, RGS16, HACD1, ATP2B4, C17orf113, GAP43, CREBL2, COMMD1, C1orf226, PREPL, CNNM2, PRICKLE2, SACK1A, HIF3A, TGFB1, ADGRG3, C7orf57, GMEB1, CFAP299, HLA-B, HMGN2, DZANK1, DUSP3, HCST, CUTA, MCAM, TMEM253, KCNJ15, ARL13B, FBXO32, FAM111B, RIPOR3, ELFN2, TCAIM, PKP4, EPHA2, B3GALNT2, SCN9A, THY1, PTPRQ, MSC, IGFBP2, GFUS, PISD, CIDEA, ARSG, ENTPD3, SIAH1, ARHGAP18, ENKD1, SRPRB, TMEM44, CTSL, GINS4, IGF2BP1, OPTN, CUX1, KDM5D, IL12RB2, RBM3, MYOM2, PCDHAC1, CYSTM1, MORN2, EML6, P2RY11, SHCBP1, SPRR2D, RB1CC1, TMPRSS11D, CORO1C, ZUP1, DPYD, GBP6, CDCA7, NFKB1, ACAN, GAB3, CSPG4, CDCA7L, SKA3, ZNF706, APOBEC3C, MCM2, RNH1, FOXD1, SPOCK1, MXI1, ITGB2, DNALI1, HSD3B7, TP63, PHLDB1, RAPH1, KDM5C, C5AR1, DUOX1, GRB14, CCDC177, TUBB4B, STK38L, RHOC, RASSF4, TACSTD2, GCNT2, ATXN2, LRRC2, AQP1, ALG14, MRGPRF, PNMA2, PRKAB2, ZDHHC9, TARS1, NRARP, VAT1, SLC38A6, BCKDHB, ST6GALNAC3, GDPGP1, HILPDA, ERCC6L, CRAMP1, SCRN1, ST8SIA2, BEST1, ARL5B, KRT80, BRAF, FRMD8, SLC29A3, CD55, CDHR1, SDE2, TMEM45A, ETNK2, EPHB6, ADAMTSL5, ARSI, TRIM13, POC1A, TNFRSF10D, NAP1L4, C9orf40, MXRA7, RPRD2, ZYX, POLR1H, YWHAZ, KLK10, PPP2R3B, LAD1, SLC16A3, CTSA, MAP3K1, IL18R1, MCPH1, ZNF841, LAX1, CEP76, MOCS1, ADRA2B, PTPDC1, MDK, GPC1, URI1, MIA2, ZNG1B, PLK2, SDR16C5, MRPS24, CCDC167, ASB8, WNT10B, TFCP2L1, GNG4, CHD2, STAT4, ST3GAL1, MMP9, TOX2, SERINC4, ARHGEF10L, COL18A1, CBX6, RPS3, LY6E, ITGA4, CAPN2, S100A9, RARB, EPPK1, KDM2B, ST6GALNAC1, NIPA1, LMNA, SULT1B1, POLG2, GPAT3, FLVCR1, NBEAL2, CCDC69, UNKL, TFRC, NPHS1, GPX2, TGM1, KCNE4, H2BC26, CAST, MCOLN3, CELF2, DYNC2I2, MYNN, CLEC2D, PLA2G5, ROR1, FANCI, GNAL, RBM15, FUT2, FCGRT, ATP1A2, SAXO5, SH2D3A, CCNE1, RERG, POLR2L, CIB2, KLHL41, SASH1, NDUFA3, KCNMA1, MYBL2, AMOT, MBD4, GLIS2, OTUD7B, KNSTRN, EVC, DAGLA, ZDHHC2, RIGI, LST1, HECW2, NCALD, STK24, DTD1, ITGAV, RGCC, SEMA3E, APBA2, C12orf75, IRF9, TMEM60, SNX6, MAPK3, EIF3L, POPDC2, NLRP10, PRDM15, LRP10, COL16A1, KLKB1, ERLIN2, TBL1X, ISL1, QTRT2, DUSP4, IGF2BP3, FAM110C, SLC16A7, RNASET2, DCLK2, CDK5, SINHCAF, B3GALT1, ENPP2, GPCPD1, ARL14, GDF7, SRGN, CHD1, PFKFB4, CUL4B, ALDOC, CHL1, CSTF2, MND1, CYB5R2, PLEKHJ1, AXL, TMEM26, PDE3A, NFIL3, CAP2, NECTIN4, MISP, LHFPL2, CCND2, BEX2, OIP5, RAB7B, BAZ1A, PKP3, ZNF845, TXNRD1, SPAG16, CCN3, IFT52, MAML2, MDFI, ABHD3, ISM1, TWIST2, XAF1, G6PD, NPR3, SKA1, NENF, CAMK1, EMILIN2, BCL7C, CD40, N4BP3, FBXO44, ADAMTS4, SPOCD1, CTSH, CXXC5, TMEM217, RAB38, VSIR, FAM227A, UBE2O, DRD1, ARL2, TRAF2, TMEM198, PRKAR1B, KRT6A, CDADC1, HES2, HIC1, ZSCAN31, PLS3, GMPR, EPN3, CDK15, SMCO4, ENOSF1, TLCD4, GYG1, LRRCC1, FZD10, F11R, SLC31A2, MFAP3, TGFA, CYS1, HOXB8, CACNA1H, OSBPL3, DEXI, CHN1, MTHFR, GPR4, RAMP1, PLXNB3, LYVE1, JMY, RALGPS1, BMP6, PPAN, MIF4GD, MGLL, GEM, POPDC1, IGFBP6, MTMR9, CXCR5, DAPP1, SLC25A16, PRSS23, MRPL32, GATD1, DLC1, DACT1, KYNU, TMEM160, GPR146, QDPR, ZBTB10, MAP3K6, COL17A1, PDE7B, PRRT3, HMMR, ZNF276, SRP9, CD72, TMEM140, EVI5L, IL27RA, NPNT, TRIP10, LMOD3, SLC20A1, CSTA, CLDN4, PTPA, CARM1, SYNJ1, MAOB, SLC38A4, VCAN, IL4I1, ABTB3, ACBD7, HAPLN3, ACTMAP, RGS10, PDE1C, ZBTB40, ANKRD40, PRG4, PTPRF, HSPB6, KIAA1328, NIBAN2, BAG2, STAT5A, ITPRIPL1, COQ4, PLIN3, CD4, FHDC1, IDNK, MRTFA, GLMP, ZBTB39, POMT2, GPR176, SLC46A1, RNLS, EFHD1, ASB6, TFAP4, EIF1AY, TMEM238, TGIF1, STXBP6, PAN2, HS3ST3A1, HIC2, TRMT44, CDK5R1, ZNF707, EFR3A, ETV3, ZNF503, B4GALNT1, SLC44A2, RFC3, ARIH1, HAND1, MAPK11, PRSS12, KLHL24, TRAF3IP3, TNFRSF10B, LSR, SHLD1, UNC13D, GJC2, LDHA, NR3C1, DLL1, PRKCZ, ADD1, ADGRD1, LCMT2, SERAC1, FES, ZKSCAN5, HK2, NSF, NAGA, SLC48A1, IZUMO1, PLCD4, MAN2A2, NME2, FAM149B1, CCL2, RWDD2A, SHPRH, MTHFD2L, PRKG2, NUMBL, SLC2A12, BST1, PLEKHA4, CRYZ, BCL9L, ZFYVE21, PERP, SLAMF7, UTP23, ARMCX4, ESRP1, HEXB, PGAP3, SELENOH, TSPO, TCF4, RNF125, PRSS8, SLC44A1, CH25H, THBS3, KRT5, RALGAPA1, ICAM4, EVA1B, KAT2B, PLA2G6, VAV1, LCLAT1, CABLES1, ZDHHC7, TMEM229B, CACFD1, STK39, FLRT2, HCAR2, CDKN2A, ATPAF2, PDE1A, ARID3A, CCAR1, TRPA1, MYCBP, PODXL, DAPK1, ZIK1, KIF12, ZNF462, MYOCD, CAPS, GORAB, BBS12, FLNC, PAIP2B, SENP1, TMEM139, C1QTNF1, TSKU, DISC1, SLC2A6, FBXL20, TNFRSF25, IFNLR1, ZNF202, GJB2, SPRR1A, BNC2, TOGARAM1, SIK2, SHC2, NFIA, KRT6B, KCNJ5, NSD1, TRAPPC1, ZNRF3, SELENOW, TCIM, MYO10, MOB3B, DAAM2, FBRS, RPL3, REXO5, UBQLN4, SHOX2, HLA-DQB1, BCAT2, ZNF184, BCORL1, NINJ1, SERPINB5, CLYBL, ST3GAL4, STRA6, PDHB, C2CD5, KHDRBS3, NHS, GABPB1, SORBS3, DGCR6L, EXOC6, RNF13, VEGFB, BBS9, RAD51, NOG, BIRC2, NUCB1, SGMS2, RMDN2, MATN3, TRAPPC2, CACTIN, S100A8, MRPS14, PDE10A, CYTH3, GJA3, ID2, NTN4, NDST1, PDLIM2, RAB3B, TBX1, HOMEZ, SIX2, MAP3K4, CTSC, ANO10, UNC13A, MEDAG, MAB21L1, ZNF124, ADGRF4, SPRR2A, ABHD2, POLR3K, VEGFA, ZNF484, TLN2, PLGRKT, TESMIN, RMND5A, HERC5, CASP10, CAMSAP3, MED18, FSAF1, PLEK2, MMP12, ITPR3, EPG5, PDPN, MSX1, AVPI1, LZTS2, TRABD2A, IQCC, PACC1, TOX, DENND4A, ZNF778, HPSE, KATNBL1, CKS2, TRIM35, FLNA, LDLRAP1, CDYL, ZNF761, SLC9A5, OSBPL7, TRIP13, SEMA4F, SESN1, GPRASP1, MARCHF9, ZNF785, NCAN, DDAH2, GRB10, TMTC3, RPL39L, RBKS, CREG2, CACHD1, FOXE1, CHLSN, C8orf58, KDM2A, GAL3ST4, LNP1, PILRB, ARHGDIB, ASL, TRIM29, C1orf115, CEP70, LIPT2, RILPL2, HFE, TENT5C, HSH2D, MMP24OS, SMG7, CERCAM, CCDC3, GINS3, GLIS3, SLC2A4RG, SEPTIN8, TINCR, SLC4A8, CPA6, FAM13C, YWHAQ, PTPRR, TAB2, FTL, PLAT, NMRK1, TEX29, NRXN2, PCOLCE2, TNS1, RUBCN, KCNQ5, CRIM1, SSBP4, LCE3D, KIF21B, DSG3, MYZAP, C20orf204, NEBL, SPMIP4, AP1M2, GPR84, BMPR1B, RASD1, FAM107B, EIF2AK4, CCDC157, ALDH16A1, NFATC1, CA9, ADAMTSL3, CD24, SLC2A4, DTNA, DENND1B, DCTN1, MX1, AP3S1, KIT, CRB3, EMP1, SLC25A38, SH3BP5, SSH3, IGSF3, KDM5B, MNS1, GSTK1, PSTPIP2, TNRC6B, CNTN3, FAHD2B, SCFD2, SMAD1, IL12A, ARHGEF40, AHNAK, SSR3, OSBP2, PMEPA1, LRRC1, PDE4B, TAP1, TPM2, NEIL3, HSD17B12, PKN1, CRYBG3, ABLIM1, BEND3, ACOT11, BTN2A1, YWHAH, SCEL, ZNF304, MTMR3, EGLN1, ANOS1, SLC9A8, BTG1, EFNA3, DEMA1, IFI27L2, CRISPLD1, ZSWIM4, FAM180A, HMGA1, MSRA, FAT2, INPP1, RCAN3, NECTIN3, LMO7, WNT5A, CRB2, DCTN3, SESN2, AIG1, DUOX2, ZCCHC10, SLC25A15, GSTM5, BANP, PRKCH, TPD52L2, ALDH4A1, FKBP8, GYS1, RACK1, ZNF726, SLC12A8, ZNF669, TFPI, ADGRA3, ZNF575, LDHD, SEZ6L2, LIG1, GDPD1, ZBTB38, CLEC11A, SKA2, SMAGP, NUDT8, FUCA2, CCDC85B, CEP95, FCER1G, WBP1L, MYL12B, TIMP1, TYW2, LRRC61, GON7, CARD10, SLC16A1, MOCOS, GUCY1A1, RAI14, TRAPPC14, MNMIP1, SACK1F, GCKR, KRT81, TRIM6, CCDC112, HYCC2, PHF10, DOK5, SS18L1, PLAAT3, IRAK4, NEFL, PTTG1IP, MAP9, APBA1, MACC1, PARP9, PAG1, NFU1, CNIH2, JAK2, FADS3, EAF1, DEPDC1B, PLEKHB1, ACAT1, PIP4P2, PIEZO1, COPE, DLGAP4, GSDMC, HYCC1, CHST7, IL1R2, ARHGAP29, SMC4, RHOD, CEP57L1, EMSY, SLC25A3, LRRN4, PIGW, SHANK1, ZNF81, SLC39A1, CLIP4, VWA7, GPAT2, CCDC93, HDIP1, FOXA1, FZD2, ADRA2C, POLE4, CD9, TNFAIP6, ASB5, ZNF566, RUFY3, TSPAN2, CILK1, ANXA4, HLA-F, CEP250, DTX4, RPL12, STX1A, GCNA, GINS2, NIPAL3, SLC29A1, DTNBP1, NOXA1, PARVA, GLTP, ETFDH, UBOX5, BPHL, NCOR2, RASGRP2, HDAC8, DSG2, SECTM1, ZKSCAN2, CITED2, GPATCH2, SGSH, RMI2, DOP1B, PSORS1C1, LRATD2, PMS2, ERGIC1, FLOT1, SLC6A13, VEZT, GPBP1, PLEKHF1, PABPC3, SEMA6C, SULF2, AGPAT4, PPME1, BOC, SHC3, IL11, GNG11, HEBP1, TMEM35A, AMPH, PRTFDC1, RCC2, TAOK3, IPMK, HNRNPDL, PPP2R1A, TRIM58, MMS19, CYP26B1, STAP2, RO60, GDPD5, PLA2G15, CALML6, UPRT, PSG4, ACVR2A, PLEKHG6, TEX9, PTAFR, RASD2, MVB12B, CLK4, DYNLT1, CLIC4, IGDCC4, GJB5, ARHGAP31, STAC, SPINK5, ZNF383, SLC22A15, KLK6, CREB3L2, RAD18, OCIAD2, MYO1C, CNN3, ERCC2, HYI, SSTR2, FHL3, CRYBA2, TMC8, PTPRD, GUK1, LRCH2, LIMCH1, KRT6C, CAPN1, NBPF3, SLC22A3, MORC4, ZNF331, TFAP2C, PRIM2, MVP, COQ8A, IFT57, IFITM3, CHCHD4, CENPT, RGMA, SLC25A51, MINDY2, SIL1, GRIN2A, DGKZ, ASNS, LAMC2, EHD2, PLEKHA5, DNAJC1, MKNK2, NCKIPSD, TTF2, CREB3L1, PCBP4, PLEKHG3, TRMT9B, STAR, HOXA5, ANKH, CRTC2, KLF6, PDGFB, CD101, SLC45A3, SLAMF9, ZNF770, NUFIP2, MALL, GIPC1, CLN8, C18orf54, ARHGAP22, ANXA11, ASAH2B, ACSS1, SEMA7A, TNFSF12, SH3D19, ACTB, DPH6, RIMS1, AMY2B, ZNF182, ITGA1, GPER1, TMEM138, RALY, JAZF1, FAAH, EFNA5, NOD2, SAMD15, POLR2A, CDHR3, LRG1, HIVEP2, HSPB1, GULP1, KANSL3, PPM1H, RPS6KA4, C19orf33, SYK, PPP2R3A, ARK2N, PHTF2, ARHGAP42, AKT2, FAM53C, BOK, USP44, ITGB3, ELOVL2, RAPGEF5, CDC42EP5, NDUFS4, TNFRSF21, MYO3B, TMED8, CRIP2, ATP6V1G1, WWC1, MCM6, SGPP1, RRAS2, LRRC20, ZNF335, CSTB, MET, IFNAR2, MAL2, IFT70A, PACS2, ABI2, GABBR1, SLC39A14, ALDH3B2, ARL2BP, PPP1R15B, AMMECR1L, ATG4D, ISG20L2, ATP1B3, TREM1, TMCO4, TMEM132A, BIVM, TRIM59, CDCA5, ZNF367, SLC4A3, TSHZ2, GPR108, PPIL6, GTF3C4, TMEM40, ADAT2, CDK6, PM20D2, POMGNT2, POMK, POU2F3, DPY19L4, BLVRA, SMARCD3, RRN3, HCAR1, CDC6, CRADD, ESRP2, NOX4, SERPINB8, VPS29, SNCB, CPQ, PTPRZ1, ABHD12, PSMG4, NAA38, PCBD1, TMEM131L, SAMD11, MST1, KCNN1, PTK6, IL23A, TNFAIP2, DNAJB1, PGBD5, CENPK, VPS41, RNF122, SPON2, CCDC57, ADAMTS5, RNF38, GSTM2, MGST3, GLA, BMP8A, IL1B, SHANK2, ARHGAP23, RPS6KL1, ZNF875, SYNE2, EDNRB, USP2, MFNG, LIF, GSTA4, MTCL1, SLC2A13, GABPB2, RNF223, APOE, PHYHD1, BEND6, RBL1, PARP1, RHNO1, DLGAP1, ADCY9, GK, ZNF614, CAPRIN2, C1GALT1C1, SLC22A23, ZNF3, PIGX, CDCA2, FAS, CCKAR, FANCA, RNF2, RARS2, ACTG1, WDR27, IMMP2L, PLEC, CAMK2D, ZNF185, LRRC4B, ARSJ, IQGAP1, TSEN15, ZFY, FAM149A, CLIC6, ZWINT, SLC25A4, EPN1, FGF5, RHBDL1, PITPNM2, ZNF577, SPON1, MRPL46, DSC3, TNIP1, ZBED11, AKAP12, ARHGAP32, CORO6, CFLAR, SPRR2E, TTLL7, OTOF, HDAC4, MAPRE2, GAS1, TRAM1, GCA, DHX36, RSAD2, PLEKHA6, AXIN2, CHMP3, SLC12A2, RNFT1, STXBP2, RBM43, PNP, GPSM2, CBLL1, NMI, MMP25, TLE3, TCFL5, PUS7, PDE8A, IL33, EPB41L4B, KRT14, PREP, UBE2T, DTX2, GNAT1, SLC35F5, ZNF703, AIFM2, RFXAP, HEPHL1, WTIP, PRRG2, BMP1, PXMP4, ZNF461, TNFRSF18, PSPN, IL6R, ZBTB33, ZBTB34, PSEN2, ZBTB6, BCLAF3, PTPN21, HAUS4, BAZ2B, RGS7, METTL25B, CCN4, METTL4, COMMD6, ATP7B, TNFAIP8, ISCA1, PLAGL1, TMEM178B, MAT2A, ANKZF1, SYNGAP1, RPS6KA1, LDOC1, ARSD, RIPK4, SHB, TLE5, IGF1R, ITGB6, RAB32, CENPH, TCP11L2, GMIP, SLC7A14, B3GALT2, ZSWIM3, C1orf116, BTN2A2, FANCC, SNRPA, ROBO1, TMT1B, WNT5B, SCARF2, PPP3CC, CASP1, PRICKLE1, EPB41L4A, FAM110B, RBM47, SFN, N4BP2L1, CAPG, GAMT, NR1D2, LMLN, SMPDL3B, SPX, ACAP3, CMBL, PXYLP1, CENPL, ARHGAP24, TGFB1I1, ATP2A3, LYPD6, TDRP, UHRF1, MFSD6, LRP4, CNN2, IFIH1, LMNB2, ELF3, IRX1, PYGL, NYAP1, ASAP3, CCDC18, JCHAIN, CYFIP1, RAD54L, CAPNS1, UCHL1, CBFA2T3, ADCK2, MXD1, WDR91, ARRB1, NTN1, ZNRF1, PECR, OSBPL5, ABCC9, CENPU, COG5, TM6SF1, EHD1, MPP4, NRGN, VWDE, CBLC, SPRY1, UBAP1, PLOD2, USP48, FURIN, STX1B, GRPEL1, RUNX1T1, PLD1, RTN4, FPR1, LRP12, TCF19, ZNF589, PNPLA8, RGS11, SETD9, PKMYT1, MPZL2, SLC33A2, ASB7, NEXN, FSBP, PHLDB2, MAPKAPK3, SAT1, TBX5, HK1, SNAI1, EZR, FGF19, LPAR2, NBEAL1, ZFYVE26, CTBS, USP32, ATPAF1, NDNF, LASP1, ABHD4, ACVRL1, AHCTF1, FOXO3, TMEM223, FOXP2, SPDL1, FIBIN, SOX7, TOM1L2, CDCA8, TMTC1, CARD11, SLC66A3, SRCIN1, OGFOD3, MYPOP, MR1, ELL2, NECTIN1, ERP29, ASF1B, TRIM52, SPATS2L, DERA, CGA, CRAT, CUX2, SLC13A5, SEC23B, RASSF10, THAP3, PRORP, TMEM184C, CLIC1, PIP5KL1, KANSL1L, ACTN4, NXN, MCM5, TG, ARL4C, SLC6A14, PRUNE2, ZCCHC8, GJB3, RGS2, LGMN, IAH1, FHL2, UBE2D4, NFIX, SH3RF3, CMTM3, PAK1, VOPP1, TRPS1, PTGES, TNK1, GABRB1, MELK, RUNX3, WDR73, CAMSAP2, FAM117B, CENPM, SVIP, CELSR3, TUBA1C, LGALS3, SALL1, E2F8, HABP4, C10orf95, TNK2, ANKMY2, ATG2A, WTAP, MAFK, FIZ1, CFAP298, JAK1, S100A3, INTS6L, CDC14B, NT5DC3, ANKRD24, ANKRD55, ARPC1A, TAF3, IFNGR1, TBC1D10A, PCCB, NRG2, TRAK2, SCN1B, LY96, PRELID2, CYP4V2, RICTOR, UFSP1, LIMD2, TMEM14A, KIF16B, MACROH2A2, ASPA, GALNT6, XIRP2, SHF, TMBIM1, S100A2, P2RX4, IGF2BP2, H2AZ1, KRT17, ZFP30, HPS1, TPD52L1, ZNF217, IL1RN, ELMO3, CAVIN1, ZNF93, PRR16, S100A14, HS6ST2, EHD4, PRKCQ, MYO5C, PLXNA1, PSMB9, CTDSPL, PILRA, GMFB, SPRR1B, SIGLEC15, CORIN, DHFR, IRGQ, FMO4, SLC18B1, PEBP1, NDP, PHC2, BLCAP, TCEAL3, RIN3, TSPAN15, AHNAK2, TMPO, ZNF467, SFXN3, HCFC1R1, GPSM1, POLQ, AZU1, PTGFRN, PAFAH1B3, SHC4, TMEM106A, ADGRL2, PPP1R7, RNF43, B9D1, KRT18, DRC11, TPGS2, ZNF385D, SDF2L1, CASP4, UBR7, FCHSD1, AGBL5, GRIK5, MIPOL1, BTBD3, KIF13B, SELE, EDN1, SLC9A7, GNAI1, SFT2D1, TMEM88, CEP19, MGMT, TEAD3, ZBTB11, PGLS, ASPN, CBLB, MAN1A1, CALCOCO2, TRAK1, IGHMBP2, ZMAT3, FGFR2, SLC26A6, ACE, IFFO2, HARBI1, P2RY2, SOCS4, DMKN, ZNF585B, ZC3H10, LIPA, PLEKHG1, TRPV2, QRICH2, CIPC, OCEL1, DMAC2L, HERC6, PC, MAP7D3, RTL3, SH2D6, NMB, ANKRD42, NID1, ALAS1, ZSCAN20, SEMA5B, ZNF512, TRAF3, ADORA2B, IQSEC1, PCNX1, GRIA3, A2ML1, OSCP1, NRM, PLP2, MED13, CSGALNACT1, YY1AP1, CPLANE2, FYN, NCAPG, EFNA2, TBCD, TANK, MANEA, TSPAN17, NR4A3, CD34, RPA3, PPP1R14C, APBA3, BAG1, ZNF780B, PCDH12, ZFPM2, HELZ2, RECQL4, PPIP5K1, MYO7A, CDH2, PTCD1, TYW5, SRSF12, KRTCAP3, SYNE3, GPC2, SSH1, ZNF697, ZSCAN32, FAM228B, TNS4, ZNF558, MCC, DIPK1A, WDR62, MRGPRX3, PPM1L, SLC25A37, LAMA2, PITPNC1, ZSWIM1, TOP6BL, DUSP14, LIN37, ANAPC15, NTF4, COMMD7, TMEM171, PARP3, TPD52, YAF2, RWDD1, GPRC5A, TAF8, ME3, ADGRG6, PPP2R1B, PNRC1, MXRA8, ATL1, PDE4A, DPP4, CAMK2N1, RPL22L1, ESYT1, FAF1, CIMAP1B, ALDH2, HYAL3, NUDT14, SACK1H, HNRNPA1, CDC42, MEGF6, MOCS3, HAUS5, TGFBR3, ZNF230, PRKCA, S100P, PXDN, KLHL22, TPPP, PCMT1, FKBP3, SLC25A1, ENC1, NOTCH4, NEDD9, MSH2, GAS2L3, ETV6, AGPS, SMYD3, ZC3H6, ZFP42, MSX2, RPS4Y1, FABP4, MIER3, HCK, CEP97, RIPK2, FBXL2, IL36G, VNN1, MPP7, NQO1, VAMP5, GPANK1, AOC3, SMYD2, DDAH1, P4HA1, FASTKD1, PPP1R10, VPS16, TDO2, CA12, NDUFB7, RAB15, WNT9A, SRPX2, VCPKMT, TUBA4A, FRMD6, DBI, SALL3, DNASE1, LTB4R, GPSM3, NARF, KCNJ14, SORBS2, KIF15, CADM4, TXNRD2, SLC43A3, TRIM39, MTF1, SAMD4A, MRPL2, MKX, ZNF830, ADTRP, INO80D, IFFO1, CLP1, ZBTB21, LIMS1, SLC27A3, FOXP1, ITGB4, ATP6V0E2, EHF, DOCK2, EVI2A, NEIL1, GPN3, ZBTB5, PFN2, BLNK, KDM3A, APH1B, PCLAF, TTC28, EEPD1, TMPRSS13, DMD, IL1R1, LIMS2, F2RL2, IL4R, PKD1L2, E2F7, PDLIM7, PCBD2, FZD5, GJB6, SIK3, RPL7A, STMN4, USP25, AKR1B1, DSC2, MYL6, ATAD2B, PLCD1, SPEN, SGPP2, GARRE1, MAMSTR, DIXDC1, CLDN15, PRELID3A, NICOL1, INF2, CES4A, IRX3, SKP2, DGKD, AGTRAP, C2CD4A, ZNF816, ZNF654, MYOF, FMN1, PXN, SAE1, TMEM47, GCC1, RNF113A, LCN2, MTRR, ERBB2, SYBU, MCUB, ADAMTS7, MEIS2, ADA, DEK, NBN, PPDPF, ADAM28, TPCN1, EEF1A1, ZKSCAN4, MICU1, PIN1, UBASH3B, CFAP418, GLIPR1, PANX1, SPAG4, KDM7A, LIPG, STARD8, BACC1, ESD, PCDHGA7, IFI6, TREM2, S100A16, COL5A2, S1PR3, SLC68A1, BBX, GBP5, SHISA4, TAP2, ZNF292, PPFIA3, DSP, CARD6, CTSS, ZNF646, ATG9B, CDS1, FSCN1, PPM1M, SPATA2, KRT13, GALM, ANXA1, FANCD2, RAB6B, IRF5, PDGFA, TMEM268, C1QL1, KLF8, ALKBH1, CCK, TIFA, GLRB, IVL, RTN3, ALDH8A1, OVGP1, LIPC, NOSTRIN, ZNF260, USP9Y, TLR3, AK4, ZBED2, ADAP1, EYA4, SYNC, INAVA, PRRX2, TRMT2B, SPATA20, EPDR1, TRABD2B, NCAPH2, PRXL2C, RAB25, PCSK6, PLAGL2, FGFBP1, VSTM2L, ENTPD1, CDH3, CHDH, TRIM14, ATXN10, ETV5, IQCN, ZDHHC23, SLC1A7, MGAM, ELN, RAD51AP1, HS3ST1, SAMHD1, ROS1, CEBPD, RAP1GDS1, HPCAL1, HADHA, PTPRH, LLGL2, CCDC80, SIPA1L1, TUBB6, TRIP6, OSBPL1A, SIN3A, C9orf72, PMVK, CFAP46, SRCAP, RGS20, RGS1, COLGALT2, MTMR1, ULK2, HSBP1L1, CLDN11, KITLG, H2BC6, B4GALT4, TET2, ANKLE1, RASSF7, COMMD3, EFNB1, GPR39, ZHX2, TGFBI, ADAP2, ALG3, IFI27, BCL11A, KMT5A, PRR5L, NEK6, COPZ2, CYP2S1, HIP1, NMT2, EXD2, SLC15A4, CCBE1, MZF1, KIF1C, DTNB, CFAP69, MFAP5, ALDH1A3, CCDC50, SLC22A4, SARS2, B3GALNT1, SERPINB7, PPP1R9A, TRAM2, PRMT8, CDIN1, BRWD3, INTS2, NIPAL1, SLC1A3, SPC25, RBBP8NL, FH, MBOAT2, DES, SACK1B, PABPC1, SEPTIN5, ZFP36L2, ALYREF, SPTSSA, ANO4, NETO2, KIF24, EXD3, SGF29, CARD16, PKP1, SEPTIN9, GDF15, BNIP3, GALNT3, ZC3H12C, SPINT1, KIF18A, ACP2, TPRG1, SULT2B1, SUSD6
Column: jciinsight-8-154719-s048.xlsx-2730_DEG_at_t_18h_in_NHLF_CC-Unnamed_3
Caption: Supplemental table 1

Genes (1156): HPX, GRWD1, ALS2CL, SMCR8, GLCCI1, VCAM1, SNAPC4, FOS, DHX37, TANGO6, ZNFX1, ZFPM1, S100PBP, CSTB, ABLIM1, KCTD5, HYAL3, DSP, RAB3A, CALHM2, TTBK2, CPAMD8, GAB2, TYMP, SYTL1, KCNE5, DENND2D, PFKFB3, ITPR1, EDA2R, MAGEE1, SAMD9L, PHACTR2, GDF10, TDG, SLC38A2, WDHD1, GPANK1, MEIS2, ESAM, PHF6, IDI1, TLCD4, IL7R, ZNF184, SHROOM2, A2M, NCAN, MGME1, GPNMB, FMN2, IL33, OSGEPL1, TSC22D3, ARNT2, PDE7B, GPBP1, NTNG2, HS3ST3A1, COLEC12, C1QL4, CLCN2, CD22, PCDHGB7, SOX12, THTPA, SLFN12, DHX15, UBL4A, CSPP1, METAP2, RECQL5, ABCG1, SCUBE2, SYBU, ADGRE5, NECAB3, SLC25A30, SCLT1, ZNF287, PLEKHA2, LINS1, DDIT4L, DKK1, CORIN, CHML, TIFA, ATXN1L, CCDC15, PPP2R3C, CDKN1B, EEF1AKMT3, POLQ, JADE3, TET1, CDNF, NFAT5, TSPAN12, ZNF608, B3GNT7, ZEB2, SHROOM3, PRR5L, PDE1C, NUDT17, ZC3H4, LARP6, DNER, IBA57, EPN3, BLNK, C16orf95, SLC35C1, ETV5, CBX8, LRRC14, HES6, ATF7IP, COQ10A, VMAC, CCN2, SLC48A1, GPSM2, TRADD, ZFY, EFS, TRPT1, DACT2, YJEFN3, ROR1, ST6GAL1, GATA2, LDB2, ARHGEF37, GIT1, MYEF2, ELOVL2, TFPI, SSTR1, SPACDR, TAF7L, SPECC1L, NEU3, NSUN3, TGFBR3, IL15RA, EPHA2, HAPLN3, ADAM12, SEMA3B, POMP, ZSCAN5A, CES1, CCHCR1, JUP, GIT2, STARD13, TUBG2, CREB3L1, SLCO3A1, DENND2B, TMT1A, PTPDC1, MYOCD, AFF4, TRAFD1, SCML2, ABCC6, DNASE1L3, CNOT6L, CRYAB, LRRC8D, DDX28, ID2, TRMT61B, PRAG1, TNFRSF10D, ZNF710, RAD54L, MARCHF4, WWTR1, MID1IP1, FBF1, TMEM268, MYC, LYST, PRDM15, USP38, GDPGP1, EEF1AKMT2, CCIN, NUDT12, TBC1D15, TSC22D1, SQSTM1, ASB6, TLR6, SOX7, ADAMTS15, PTX3, BLTP3A, NLGN1, NCAPD2, FBXL7, MSH6, UNC5C, SRGN, NEK8, KNSTRN, HIC1, PRPF40B, NUDT14, CYP26B1, MARCHF3, PKMYT1, ATF7-NPFF, MIOS, ADAMTS4, APOBEC3G, DBNDD2, CHN1, PRUNE2, ISLR, ATG4C, SURF6, LYNX1, EHD1, INA, SP110, NDRG1, RRP1, NLRX1, RAD52, PPM1K, ZNF248, ZNF135, SPTBN1, SPNS1, ZNF571, PELI3, CRTC2, ZNF438, LIMS2, RNF39, ZNF32, CFAP45, LFNG, SLCO5A1, TRAPPC11, ARL4A, DNAJC25, BICRA, LANCL2, TNFRSF10A, TYMS, SCD5, TMEM204, RGS1, ZNF574, ACP6, DHX58, CALML5, DUSP7, ZHX3, TMEM42, DMTF1, TCAF2, ASB13, ZNF280D, NHLRC2, TSHZ1, PCDHGA1, ARVCF, SDE2, WDR5B, PTPRO, MMP24, ADH1B, CST1, MERTK, BCL9, HSPB3, PTK2B, DNM1, EIF1AD, SKA3, FRAT1, SAMD11, ANKMY2, DBF4B, SUFU, BMPR1A, CCDC93, KAT6B, RNF152, PNMA8B, WDR20, CFAP97, MATCAP2, NECTIN1, CETN3, PRKG1, FGF7, MTERF1, PNMA8A, RMI1, ZNF432, PRP4K, RNF135, ATP6V1B2, YTHDF3, MAP3K10, LHX4, NTRK2, SENP1, ERCC4, QNG1, DLG3, TEDC1, MOCS3, SLPI, LRCH2, ELL2, KCTD12, CD14, CLDN23, NOL3, BTBD3, AFG2A, GJB5, EEPD1, TSPAN5, ADAMTS14, SLU7, PRPH2, BST1, VEGFC, ZNF624, SH2B3, BTBD8, HPS3, ZMYND8, OTUD1, MACC1, PTPN3, OLR1, ANKRD35, ERRFI1, SEMA4B, AOC2, NPR3, YTHDF2, CENPH, RHOB, IPPK, TTN, RBPJ, PSG4, TUBE1, HAUS5, NFATC4, COX15, TRIB3, PLCH2, LYRM7, SP2, TRHDE, PDE5A, LIN9, PAX8, DDX60, PDE7A, POGZ, ZNF780A, PTCD2, CNOT4, XPO1, ANKRD33B, MLKL, MRM1, HIF3A, TMEM97, ELAPOR2, RFC4, RBBP8, TJAP1, UBE2B, ZNF721, SLC45A4, MYH3, DOK5, FBLN5, PPRC1, TBX4, STEAP4, DZIP3, ATG2A, FBXL4, SS18L2, POP1, SPEN, ZFP90, MT1A, SLITRK6, WNT16, STX2, ANKLE2, RRM1, FAM133B, TAPBPL, SYNM, LCA5, UGDH, PRKAB2, TTC22, DGKQ, SAXO6, DTNA, FRS3, MTHFD2, PPM1D, PLXDC1, DUOX2, POFUT3, HES7, IFITM10, TAGLN, KNTC1, AMD1, RCOR1, C2CD2, ZNF292, NUF2, BCL10, ZNF511, TAF5L, RASA3, PANK1, HTR1D, UHRF1, CRISPLD2, LRRCC1, RIGI, ANK2, PDZK1IP1, GPATCH2L, CDH15, ZNF469, SERPINB4, XTBD1, FAAP24, BCL11B, RAB27B, PARP10, NID2, KCNN4, MRTFB, MTCL1, KCNE4, COLGALT2, FMO2, SNX18, KCTD21, BORCS8, C1QTNF2, NHSL2, TIMM23B, CCDC186, CEBPB, IL1A, GFPT2, AOPEP, WNT9A, ZNF200, G0S2, ZBTB22, SNX33, VLDLR, CNTRL, SULT2B1, SYNPO2L, SPEM3, UTP23, CCDC134, ZBED2, RIN1, HOXA5, PKIA, NUP153, TRIM66, PMS2, LPAR5, PTCH1, KDSR, BARD1, PRR19, KSR1, STX17, TRMT10C, ARHGEF17, IRAK3, POU2F1, BICC1, ZFP36L2, POLK, CBFA2T2, METTL4, UBE2T, KDM6A, RNF214, TGIF2, SOX5, ACTMAP, ZNF367, PLPP6, SEPSECS, XYLT2, GPR85, C5orf34, BTN3A3, WDR76, FLVCR2, CYP1A1, CGNL1, FAM43A, ZNF613, HDAC7, ZNF596, RENBP, SPMIP1, ANKRD36C, CCDC157, F2RL2, FAM111A, DZIP1, PTPN9, ACER2, FAM76A, ZNF396, PXK, RCCD1, TMEM17, CPNE9, ZBTB18, MSH5, MTA3, C17orf75, HOXB7, CEMIP, RNF223, HYCC2, TTLL11, ASPN, ATG13, TMEM145, ITGB7, KCNF1, RPS6KA3, HEXIM2, SACK1A, ADCY4, SBSN, ARL14EP, TNNC2, PXYLP1, SRGAP1, DDIT3, STRIP2, ZXDC, NAGS, HTRA3, RNMT, BRINP2, SP4, RIN2, ZNF606, GPX8, MAT2A, E2F7, MAD2L1BP, GREM1, DPYSL2, FIBIN, CYLD, FLNC, RAB23, CDAN1, IL21R, ZCCHC7, SPC25, POLL, MORC3, BAG2, CYRIA, PIDD1, C18orf54, RAB27A, MTRF1L, VPS4B, DDX60L, FBXL5, SLC35F6, CLEC11A, TMEM60, S100A3, MMS22L, TRMT11, CH25H, EXOG, GFRA1, NOAZFP, FAM193B, STAC3, BNC1, JUNB, NDEL1, HOXB4, CCNJ, ZNF726, TRIM38, TFAP2C, SLFN5, FOXF2, KIF21B, CCNO, POC5, S100A4, VPS18, RHOBTB2, ANKRD65, ACVR1B, MAMLD1, REPIN1, DYRK1B, CD36, DNMT3A, NFYA, LRRC25, CHCHD4, C14orf93, FAM234B, GLI2, SEMA6A, SYNPO2, PPP1R26, TFCP2L1, ABHD17B, AAMDC, P2RY11, DIS3L, RCOR2, DOK6, NMNAT1, THAP10, CDH1, RIOK1, ANO5, DDX21, ACOT1, COL15A1, HGH1, RPA4, CXCL5, GTPBP2, URB2, IL23A, MED20, ANGPTL2, LDB1, MED22, ACTN2, ABCA9, L3HYPDH, AP1S2, PLAG1, MUC12, MDFIC, C9orf40, NPTX1, SRRT, ZNF551, CDCA7, MINDY1, APH1B, SETDB2, NAA16, CFAP263, MAPK12, SETD1A, TRIM2, FANCL, TGM2, ELK4, SLX4IP, TFB1M, SGCA, KLHL36, MDM4, RRM2B, BDKRB1, ITPRIPL1, DUSP4, LYPD3, TPBG, ICAM3, GBP6, NAXD, DCHS1, TTPAL, TRMO, ZNF462, POLR3B, ABCC2, EDARADD, SNUPN, OVOL2, ZNF285, LGI3, ATP8B3, IFIT1, TRIM69, ZNF25, ARK2C, RRP12, MMD, KIAA1549, KCNJ14, TIGD7, NMI, KDM2B, CCL2, SLC2A5, YEATS4, EFNA2, VAMP5, KRT15, MAP3K9, PLK3, DTNBP1, MIER3, VANGL2, RSAD2, ZNF460, PHF21A, PLEKHM1, PITPNB, TFIP11, PALM, POLM, ZNF680, HSPBAP1, L3MBTL3, FSIP1, IQSEC2, EPSTI1, FAM13C, ABHD10, PDK4, POMZP3, THSD1, RBBP6, ZNF318, DGKE, ZNF516, LRIG1, PNPLA7, KBTBD3, ZFAND4, HSPA12A, NTF3, HACD1, FAM161A, USP28, TRIM29, ARHGAP40, NNMT, SLC25A44, CENPT, H1-0, WDR25, SRCAP, SUSD5, CTPS2, TRIM39, WSB1, MATCAP1, NFKBID, CTDP1, BNC2, ZNF74, MLYCD, TTLL3, MAP3K12, ANKEF1, TTC23, ADM, GARIN1A, EP300, MDC1, PLXNB3, SRR, CCDC78, MARCHF9, SLC46A1, RHOJ, HEMK1, KRT16, PLD6, GAS1, ENPP2, GREB1L, THNSL1, UCHL1, RP2, ZBTB2, SAMD14, DSE, TEC, DDI2, DPYSL4, GAL3ST4, SCYL3, GPATCH3, FAXC, SOX11, NOP56, CD248, YEATS2, PHF19, FAM53B, MBP, STC2, PIK3C2B, PDE6G, RCN3, ZNF85, VIPAS39, GPN2, ASF1A, FZD1, OLFML2B, TEX14, BIVM, PUS7L, SLC28A3, NUP43, PNMA2, PCED1B, LRRC32, SIAH2, GALM, FGFR1, IFT38, CEP57, SMAD3, ANKRD53, ANKRD44, C1orf115, SPON2, MAP3K14, COL14A1, STEAP2, BSCL2, MAP10, PPP1R35, KCTD18, OARD1, PARP16, C22orf39, CCDC142, ADGRD1, HCCS, ADAM33, HAGHL, BOD1L1, VAV3, DFFB, LUZP1, H2BC8, AARS1, RBM43, DIPK2A, CYP2E1, TMEM131L, FOXE1, INPP5B, PRELID3A, CEP85L, ZNF408, CELSR2, CDCA7L, RAD54L2, JARID2, CACNA1C, TCIM, ZNF827, LRP8, WNT7A, JAG2, FGF19, FOSL2, PRORP, DISP1, ANKRD1, ATOH8, FOXJ2, APOBEC3F, ARMC5, ZNF30, E2F3, TSTD3P, FNIP2, CILK1, CTTNBP2NL, FES, MYLK2, TNS2, FRS2, C5AR2, SMYD4, TXLNA, C1GALT1, POLI, SORBS1, RNF217, AKNA, PHF7, MBD5, SPATA6, FAM124A, FKBP5, RMI2, OIP5, CAMKK1, ZSCAN31, ZNF776, MST1, TREH, PTGES, MN1, ARHGEF4, NKX2-8, KCNJ5, TEX10, UBR7, SGCD, SPMIP4, ZKSCAN4, SRGAP2, PNO1, TIMELESS, PLPP3, SPIN4, ZNF215, EZH1, PEX11A, NFIC, FBXL16, NUMBL, MANEA, SMAD1, CDC25C, ZNF433, POLR3GL, RBM41, RPE, GLIS2, ORC2, TBX1, TNFSF14, POLR1G, SENP8, PDGFRL, DNAJC14, ITGA11, LPCAT1, LRRC27, XRCC3, FIGN, IFT27, SLAMF7, ZFP3, UNK, ADRA1B, TP53RK, DDX43, DDN, LYVE1, SPRTN, FAM167B, CARD10, KRT6C, MELTF, LRATD1, LYRM9, CEP120, NSF, ZKSCAN3, ZNF778, CHRM4, MIDN, FAM180A, IKZF3, SANBR, REST, H3C4, USP36, XPC, SNTB1, TUBA4A, PROSER1, LPCAT4, ZNF333, ZNF618, ZNF92, POLR3F, ZNF568, MLH3, AFAP1, CLEC3B, MOXD1, EXOC8, NEK6, ABCC10, NUDT18, SLC16A5, TP63, SLC25A40, KLK10, JDP2, SPATA7, HECW2, SLC6A14, RNF43, UTP3, EVPLL, RNASE7, SPEG, PGAP4, INTS6L, NSUN2, ZNF609, GMIP, MYO5B, ZNF91, ZSCAN30, MSTN, CLPX, KRT34, SERHL2, NOL9, LIG3, PSTPIP1, PSG5, ITGA2, NKX3-1, SNAP47, FAM120C, HLA-DMA, CCDC32, ABHD6, TOE1, YWHAG, TGFBR2, ZNF35, ZC2HC1A, CCNJL, GNAZ, GNAT1, TAF10, RSPO3, SFI1, ELOVL7, RNF41, GABRR2, MORN4, TRMT61A, HELQ, GCH1, SNCAIP, TNFAIP6, ZNF254, BLOC1S5, NSMCE4A, ABHD14A, SEMA3A, EBAG9, CHST2, CDK20, CCDC43, GPR39, BCLAF3, SLX4, ANP32B, GPR132, PRR7, SUSD1, AKAP8, TOR1AIP2, PHLDA2, PM20D2, SOX2, PKP1, GSDMD, H4C8, ORC3, MTNAP1, SH2D4A, SPACA6, ZNF774, MSS51, PCDHAC2, CHKA, DCK, TLCD5, REV1, VSIR, TYW1B, PRRX1, AEN, NKX1-2, PMS1, ATP13A4, ZFX, TMEM234, LAX1, HEPH, MLF1, CHST10, TBCCD1, SLFN13, MAML2, ALPK3, PARP2, CTHRC1, LMO4, QRICH2, TLE3, SYNE3, INHBB, SYTL2, RHOT1, KIF5A, ZNRF3, ZNF775, PGGHG, FABP4, ZDHHC18, MFSD11, ZNF662, TOX2, SCX, ANGPTL4, E2F1, FMN1, TMED5
Column: jciinsight-8-154719-s048.xlsx-1364_DEG_at_t_3h_in_NHBECC-2000-2022_QIAGEN_All_rights_reserved
Caption: Supplemental table 1

Paper: PMC9977429 (part 4 of 6)
